Source: Rummagene, which extracts columns of genes from supplementary tables. Genes are given as human symbols even where the study used another organism, and not in the table's order.

Genes (138): ALK, APC, ARID1A, ARID2, ASXL1, ATM, ATR, AXIN2, BAP1, BARD1, BCR, BRAF, BRCA1, BRCA2, BRD4, BRIP1, BUB1B, CBL, CDA, CDC73, CDH1, CDK12, CDK6, CDKN1C, CDKN2A, CHD4, CHEK1, CHEK2, CREBBP, CSF1R, CTNNB1, CYP2D6, DAXX, DENND1A, DICER1, DUSP2, EGFR, EP300, EPHA3, ERBB2, ERBB3, ERBB4, ERCC2, ESR1, EXT2, FANCA, FANCG, FANCL, FAT1, FGF19, FGFR2, FGFR3, FGFR4, FLCN, FLT3, GATA2, GATA3, GNAQ, GNAS, GRIN2A, GRM3, HGF, HNF1A, IDH1, JAK1, JAK3, KDM5A, KDR, KIT, KMT2A, KMT2B, LZTR1, MAP2K2, MAX, MED12, MET, MPL, MSH6, MYCN, NF1, NOTCH1, NOTCH2, NTRK1, PALB2, PARP1, PARP2, PBRM1, PDGFRA, PDGFRB, PDK1, PHOX2B, PIK3CA, PIK3R2, PKD1, PKHD1, PLK1, PMS1, PMS2, POLD1, POLE, POT1, PRF1, PRKCI, PRKN, PRSS1, PTCH1, PTEN, PTPN11, RAD50, RAD51D, RB1, RECQL4, RET, ROS1, RPTOR, RRM1, SBDS, SDHC, SLC34A2, SMARCA4, SMO, SOX2, STK11, TGFBR2, THADA, TOP1, TOP2A, TP53, TSC1, TSC2, TUBB3, UGT1A1, WAS, WRN, XPA, XPC, ZNF217, ZNF703
Column: CAM4-9-1628-s002.xlsx-mutation_list-Gene
Caption: identified in 38 patients, among which 20 patients had frameshift or nonsense mutations (Table **S1**)  Click here for additional data file

Genes (32): AMER1, APC, AURKA, CCND1, CDK4, CDK6, CDKN2A, CDKN2B, CRKL, EGFR, ERBB2, FAT1, KDM5A, KRAS, MCL1, MDM2, MET, MYC, MYCL, MYCN, NKX2-1, PDK1, PIK3CA, PRKN, PTEN, PTPRD, RECQL4, RICTOR, SOX2, WT1, YAP1, ZNF217
Column: CAM4-9-1628-s002.xlsx-CNV_list-Gene
Caption: identified in 38 patients, among which 20 patients had frameshift or nonsense mutations (Table **S1**)  Click here for additional data file

Paper: PMC7050074
